Gene lists read by software from the paper's tables and supplementary files (Rummagene). Names were converted to human gene symbols, whatever the organism studied; row order is not kept.

Genes (52): ALOX12, ALOX15B, APOE, BAG1, BCL2, BIRC5, CARD14, CARD8, CARD9, CASP10, CASP8AP2, CD27, CRYAA, CUL3, CUL5, DAPK1, DAPK2, ERN2, F2, FADD, FOXL2, GRM4, HIP1, HIPK2, MAPK8IP2, MYO18A, NAIP, NKX3-2, NLRC4, NME5, NOD1, NOTCH2, NTF3, OPA1, PAK5, PCBP4, PLAGL2, PPP1R13B, PPP2R1B, PRKCA, RASA1, SEMA4D, SON, SPP1, SST, STK17A, TNFRSF1B, TNFRSF25, TNFSF10, TP73, UTP11, ZNF443
Column: 1471-2407-12-619.nxml--Gene
Caption: implicated into the treatment with YM155, we used the SABioscience Human Apoptosis PCR Array PAHS-301**2**  Genes down regulated in SK-NEP-1 cells treated with YM155 compared with DMSO control groupHIPK2CD27PCBP4PAK7PPP1R13BTP73RASA1CRYAATIAF1CARD14NOD1TNFRSF1BHIP1UTP11LSPP1NME5MYO18APPP2R1BBAG1DAPK2TNFSF10TNFRSF25FOXL2CASP10CARD8ALOX12OPA1ERN2STK17ACARD9GRM4SONPLAGL2BIRC5FADDNAIPBCL2ZNF443CASP8AP2CUL5DAPK1NKX3-2SEMA4DSSTALOX15BNOTCH2NLRC4PRKCAAPOENTF3CARD17MAPK8IP2F2CUL3

Genes (43): ALOX12, BAG1, BCL2, BIRC5, CARD14, CARD8, CARD9, CASP10, CASP8AP2, CD27, CRYAA, CUL5, DAPK1, DAPK2, ERN2, FADD, FOXL2, GRM4, HIP1, HIPK2, MYO18A, NAIP, NKX3-2, NME5, NOD1, OPA1, PAK5, PCBP4, PLAGL2, PPP1R13B, PPP2R1B, RASA1, SEMA4D, SON, SPP1, SST, STK17A, TNFRSF1B, TNFRSF25, TNFSF10, TP73, UTP11, ZNF443
Column: 1471-2407-12-619.pdf-4-Gene

Genes (8): APOE, CUL3, F2, MAPK8IP2, NLRC4, NOTCH2, NTF3, PRKCA
Column: 1471-2407-12-619.pdf-5-ALOX15B

Paper: PMC3543843
